Paper: PMC13655371
Gene lists read by software from the paper's tables and supplementary files (Rummagene). Names were converted to human gene symbols, whatever the organism studied; row order is not kept.

Column: MCO2-7-e71056-s001.docx-0-Target
Genes (5): GFPT2, GAPDH, GFPT1, OGA, OGT
